Paper: PMC8994280
Source: Rummagene, which extracts columns of genes from supplementary tables. Genes are given as human symbols even where the study used another organism, and not in the table's order.

Column: 12885_2022_Article_9465.nxml--Gene
Caption: and included hub genes with P < 0.1 into the multivariate COX analysis (Table **3**)  Univariate and multivariate analysis of 9 hub genes with OSP valueCD79BCXCL1CD247CXCL5TNFRSF11BLTBP1S100A9CCR7CXCR3
Genes (10): CXCL1, TNFRSF11B, CXCL5, S100A9, LTBP1, CXCR3, OCA2, CD247, CCR7, CD79B

Column: 12885_2022_9465_MOESM3_ESM.doc-0-Gene
Caption: genes, we performed PPI and module analysis to obtain 30 hub genes. Supplement Table **2**  Additional file 3: Supplementary Table 2. Function roles of the 30 hub genes
Genes (30): IL11, MMP9, IDO1, CXCR3, NCR3, CCL19, CCR7, CXCL9, PLA2G2A, CXCL5, IL4, CD79B, CXCL10, CCL5, CXCL13, IL2, PYY, TNFRSF11B, LTBP1, CXCL11, IFNG, SST, S100A9, CXCR5, CD247, CXCL1, IL13, S100A8, ADIPOQ, CD19

Column: 12885_2022_9465_MOESM2_ESM.docx-0-Gene_ID
Caption: and qPCR on the FTC-3000P real-time PCR system (Funglyn Biotech, Shanghai, China). Supplementary Table **1**  Additional file 2: Supplementary Table 1. qPCR primer sequence
Genes (6): TNFRSF11B, CD14, CD79B, S100A9, CD163, MRC1
